Paper: PMC10246392 (part 1 of 4)
Gene lists read by software from the paper's tables and supplementary files (Rummagene). Names were converted to human gene symbols, whatever the organism studied; row order is not kept.

Column: 12915_2023_1613_MOESM4_ESM.xlsx-TC_sub_marker-Unnamed_0
Caption: the differentially expressed genes (DEGs) in these 11 clusters (Fig. 2C and Additional file **4**)  Additional file 4: Table S3. Differentially expressed genes of different tenocyte subcluster
Genes (2455): ANKRD36C, GNG5, GABARAP, ATL3, STAT6, SH3GLB1, MXRA8, PRPH2, NDUFB11, CREG1, LSM5, RASL12, HSPA1B, ID1, ARPC3, MAPK1, ADAMTS13, EIF5B, MTLN, PSME2, SORBS3, SLC38A2, NAA38, NME4, BLVRB, OSR2, KDELR2, AQP1, STING1, C2CD2, SGCB, CST3, LYNX1, MDM4, SQLE, AKR1B1, UAP1, CAVIN3, MARCKS, FKBP10, EPAS1, MICOS13, CTSL, C7, TGFBR2, RPL22L1, IL16, PPP1CB, RRAS, MICAL2, ZNF704, SYF2, CD99, GALNT15, PPP1R10, TCF7L2, SEMA3C, ERRFI1, RAB13, TAGLN2, LDLRAD4, SIPA1L2, USP34, DECR1, MVP, IL6R, PSMC5, CHD4, MT-ATP6, REXO2, MALL, MICOS10, FOXO1, HSPA8, COL1A1, PET100, GLT8D2, OGN, TMEM98, MGST3, RGS2, MAP4K4, CAPS, MSN, MDFI, TNS1, RBP4, TUBB3, COX7B, ZFHX3, HNRNPA3, TMEM14B, PDGFC, TRMT112, LMNA, POLE4, THBS1, TSPAN4, DYNC1LI2, P4HA3, RPSA, HMGB1, ANO1, PTPN11, PCBP2, DNAJB11, GPNMB, S100A16, CLEC3A, CCPG1, SLC16A7, PAM, LHFPL2, FGL2, ZNF706, SERTAD1, HNRNPF, VAT1, IER5, GDI1, TTC33, RPS4Y1, NDUFAB1, GCC2, MMP2, SLC29A1, ENAH, RPL23, CMPK1, ID4, SAA2, PALLD, MARVELD1, VASN, ITM2A, SFRP4, ATOX1, NUCLEOLIN, LSM2, RPS3A, LIMA1, EPHX1, PRDX1, OR2H2, TTC3, MYADM, NR1D1, HIGD2A, VDAC2, REV3L, PNPLA2, BCAT1, MZT2B, TNS3, COL5A1, KCNMA1, KLF13, SELENOS, PTPN14, UGDH, SBDS, SCOC, RPL36AL, AUTS2, TRIM47, LUM, SPARC, DAP, TMEM256, NUCB1, LEPR, LENG8, RPL37, SERPINE2, FGFR3, MPV17, PLEKHA1, NGEF, MKNK2, STMP1, KMT2E, BRD2, KANK2, PTGFR, CDC50A, ZFP36, RCN3, KIAA0930, A2M, IFITM3, FRMD4B, CCL14, GOLIM4, OLFML3, EIF3F, CYBA, ATP10A, MYL12A, DPY30, PEA15, ARFGAP1, RPL11, COL27A1, SERPINB11, ELK3, TXNIP, PTPN13, COL8A1, RPL14, PSMA1, SERPINB6, YWHAQ, SCUBE1, PSMB4, THBS2, CHD1, PHPT1, H1-10, RBM8A, PTN, IDI1, ADGRE5, RPL32, RARRES2, GALNT7, GALNT8, LUC7L, MYL9, YPEL2, CHD9, SLC40A1, CRLF1, YPEL5, COPB1, POLR2K, SEC61A1, NFAT5, TRIM8, IRF2BP2, APEX1, RPLP1, CLMP, RETREG2, NDUFC2, MIF, HES1, PYCR1, XRN2, PFDN5, SPATS2L, NAV1, FLOT1, YWHAB, WLS, AOPEP, C10orf105, THRAP3, ZFP36L1, GEM, THY1, MGLL, MTCH1, SCAF11, FAM162A, RPS10, UBL5, SSC5D, RPLP0, NOP53, H2AJ, ANKRD28, PDIA6, GUK1, GJA1, CXCL12, TACC1, OS9, NBL1, PSD3, PSMB8, USO1, SLC3A2, EML1, GSTP1, SLN, HSPG2, DNASE2, IFNGR2, GNPNAT1, PHLDA2, IL6, COL6A1, ASPN, PHF1, SNRPE, COL4A2, DYNLT1, AK4, NUCB2, PARK7, ST3GAL1, SRSF5, ZNF106, EML3, SNU13, ESD, WASHC3, FUT4, SKIC2, PDLIM3, RPS15, SLC14A1, ANXA1, CSNK1D, EIF1AX, CXCL14, CKLF, PRRX2, CRIM1, ORMDL3, LTBR, AQP11, KDELR3, GSDMD, JUN, RPL24, PNP, NUPR1, RNF24, TMBIM6, RGCC, HAPSTR1, RBL2, ZFYVE21, VCP, CAPNS1, CFD, CD302, NDUFB5, CCNDBP1, POSTN, SLC20A1, CRTAC1, INTS6, SHC1, CCN1, PDLIM1, CYBRD1, ATP6V1F, GSTO1, P4HA2, PFDN1, CDK16, ILK, IMPDH2, LUC7L3, PLAU, RNF181, MAP3K21, ASXL1, TOMM5, LRRFIP1, PLA2G2A, CD82, TIMM8B, SLIT3, MAML2, DHPS, RPS17, LMAN1, RNASE4, RBPJ, BBLN, APOD, NAP1L1, BAX, CHI3L1, MINPP1, GALNT2, RORA, HNRNPDL, DNAJA1, PLAAT4, JUND, ASAP2, LGALS3, CBX3, TAGLN, UXT, MAFF, COX17, GDF7, HNRNPA1, HBEGF, CALU, TTC32, YWHAE, SPRYD3, DEK, LDHA, WSB1, PTGS2, SERPINE1, CLEC3B, LRRC32, HYOU1, CCN5, HDLBP, MYC, C5AR2, NACA, ARPC4, TRAPPC1, NDUFA2, RNASEH2C, MYOF, NDUFB8, ATP6V1E1, SEC24D, BHLHE41, TRAPPC2L, CYP27A1, NDUFB9, CCDC71L, IFRD1, PPP1CA, ARID5B, DYNLL1, BTG2, HIP1, MTSS1, ALDH2, WDR11, IQSEC1, TMED2, EIF3L, PTTG1IP, WASF2, OSTC, RPL28, BTG1, EHD2, REX1BD, SLC2A3, METAP2, OMD, TAF7, C1GALT1, RPL35A, RPL26, CDON, B4GALT2, ATP5MJ, TBL1XR1, CYTL1, SRSF3, CRIP1, AIG1, MAZ, IARS1, N4BP2L2, YY1, COPE, CHAD, TMED7, HMGN2, NFATC4, COX7C, TMEM167A, PLXND1, FTH1, FBXO22, EFHD1, ABCA8, CSGALNACT1, NEU1, SEC61G, ODC1, HSP90B1, CCDC6, PRRX1, CD109, UTRN, ATP2B1, GPRC5C, DSP, PTGES, TMEM50A, PLAUR, MED10, TMEM214, DAB2, NFIB, EGR3, PHLDA3, SOX9, SNAI1, LAMTOR5, SMO, WDR1, ZNF428, HSPB1, TXN2, NSA2, NICOL1, APOC1, CALHM2, SUSD5, SAT1, NDUFB4, VOPP1, FILIP1L, TCEA1, EMILIN1, ECM2, RPS5, CCDC85B, RBMS3, C1QBP, ZBTB7A, ADCY2, HNRNPUL1, C1S, SVEP1, TMEM45A, SECISBP2L, BPNT2, SUMO2, PODNL1, MEF2A, NDUFS6, TPPP3, PMEPA1, GSTM5, DUSP11, CTSK, ATP8B2, PTPA, COL4A1, ABI3BP, RPS14, NUDC, S100B, CPE, NFKBIA, ECH1, EIF3D, GPSM1, AKT1, FBXW11, COPA, NDUFS8, ETS1, CD59, EPS8, RPL17, IFT25, SNRPB2, NT5DC2, PRR13, SDC2, ZNF207, MRPL23, HP, CAPS2, PRP4K, MPHOSPH8, PPFIA1, PCDH18, SF3B2, NIBAN2, INAFM1, CDO1, DCTN3, UBE2I, APRT, COL6A2, AIP, ANXA5, EIF5, NHP2, LMO4, DRC4, CASP4, HTRA3, STOM, RGS3, PDGFA, PLOD2, ELOC, SLC1A5, SRSF6, NDRG1, ANAPC5, NDUFA1, MACF1, COL5A3, ISCU, PRG4, C1R, RPS2, TSEN34, RPS12, ANGPTL1, RPL19, UQCR11, ITGAE, LY6E, AKAP9, CYP1B1, TMBIM4, IDH3G, AHNAK, RRBP1, FKBP8, DSG2, PTPRF, SERTAD3, ATF3, SPG21, ERP29, LRP1, MRPS18C, AXL, PLK2, NFIL3, RPS24, NRBF2, CD151, FNDC11, NEK7, DAD1, RPS29, P3H4, WARS1, PDCD5, TPM3, LBH, HP1BP3, CYP27C1, SERPINF1, RPS8, RPS28, LRRC8C, PXYLP1, SIL1, KHDRBS1, MT-CO2, VAMP2, RSL24D1, CSPG4, ECM1, HCFC1R1, MRPL52, RPS3, RHOB, PLEC, TRA2A, MAP1A, RPS21, GTF2H5, RBIS, AP2M1, DEFB1, MAF1, SLC25A36, PC, FGFBP2, EIF4A1, SZRD1, FAM114A1, FAT1, P4HB, ZEB2, KRTCAP2, ST6GAL1, ARHGAP5, COX8A, COL9A3, PREX1, TUBA4A, MT-CYB, LPP, STEAP4, IGFBP7, DBI, GAP43, CYB5A, TMSB10, EIF4G1, PLK3, YME1L1, IFNGR1, ACTN4, RPS23, PROCR, PIGQ, SCX, ADH5, PNKD, MMP21, SAT2, LAMTOR1, APLNR, FOXN3, ARFGAP3, FKBP4, COPG1, AKR1C2, ABTB1, DDX3Y, CENPB, GOLGB1, CD81, NREP, BMP4, SEC23A, BCL6, ADGRA2, KREMEN1, NDUFAF2, COLGALT1, ADIRF, POLR1D, RAB34, CDC42, SEM1, TLN1, PRDX2, SRRM1, SSR2, NDUFB3, DYSF, CBLB, RCN2, MPRIP, MBD3, IFITM1, C6orf62, CHST3, RPL35, SOX4, PSMB11, GAS7, RND3, CSTB, COL1A2, RPLP2, TIPARP, EMP1, EIF4A2, MAP1LC3B, POMP, TPBG, HLA-A, ARLN, OAZ1, TMEM59, PTRHD1, AKAP13, SURF4, NOP10, DCN, HEXIM1, MIDN, CAMK1D, CCDC59, CTR9, GFPT1, SYNPO, PNRC1, NID2, GLUD1, MDK, NAP1L4, NDUFA13, PGAM1, PID1, HEXA, NDRG2, CP, SLC25A5, ERO1A, TMED4, MT-ND4, VEGFB, MRGPRF, QSOX1, LXN, SRSF10, SEC22B, GPRC5A, SLC16A1, DIO2, DUSP14, METRNL, PTOV1, ELOB, ACBD3, EFHD2, RACK1, HSD17B10, PEBP1, POLR2F, NDUFB10, RAMP2, TNFRSF11B, CERCAM, PSAP, SCARA5, CTSB, SOD2, FCGRT, HSPA6, NDFIP1, DGUOK, UQCRC1, DHRS3, IER3IP1, PGM2L1, ITM2C, STEAP3, SLC38A10, TAOK1, LAMB1, HNRNPH1, UQCRQ, AKR1C3, MTDH, GNS, ARHGAP21, CSRP1, AMTN, PER1, RPS27, LRP3, UFC1, ADAMTS1, ATP1B1, WASL, ATP5PF, SCPEP1, TMEM109, TGIF1, ZNF358, RARG, IRS2, SULF2, SMIM26, P3H2, ARF1, LEPROT, DIRAS1, MFAP5, PLS3, SH3PXD2A, MXRA5, MTHFD1L, TMT1A, RAC1, HS3ST1, TPR, CKB, PFKFB3, PLXNB1, RBM7, SCN4B, AK1, CLEC11A, ANXA11, LRRC15, FGFR1, CAPZB, SPATA20, TGFB1I1, SAMD4B, P3H3, TCEAL3, PAPSS1, GOLGA8A, MAN1A2, ATP6V0B, HMGB2, GLS, NDUFA3, CBR3, CA9, ATP6V0E1, NDUFA6, LASP1, TMOD3, RPL22, AOC2, TCEAL9, ATRX, ANGPTL2, RPL7, NUMA1, ADAR, PLPP1, EIF3K, SNRPG, PYURF, RHOQ, DEGS1, C15orf61, FGF2, CHCHD2, ZMYM2, DEPP1, NDUFA12, TNRC6A, TMEM176B, SDK2, HSPA5, MYDGF, TFPI, CRISPLD2, ZNF593, SSR4, MLLT6, MBNL1, PPP3CA, SGCE, RGS16, PTEN, ATP5ME, ITGAV, CD44, SDHD, DPP4, S100A14, CDC42EP5, RPL37A, PPP2R1A, BHLHE40, IGF2R, SLC39A7, AKR1C1, PLSCR1, AHR, DNAJB1, IFT43, SLC2A4RG, RCAN1, JTB, KIAA0040, PLOD1, FNDC1, GOLM2, CCDC152, SLCO3A1, NFIX, FBXO2, TENT5A, MAP4, SLPI, MRPS6, KIF13B, KLF10, HDGF, POLR3G, DMPK, CCNL1, CLTA, SPRY1, TRIM29, TIAM2, SMDT1, PCOLCE, GAS1, IFITM2, COLGALT2, TMEM204, SLC4A2, PKM, RALY, CHCHD10, SNX3, IGF1, FAM180B, BST2, FAP, BDH2, RXRA, UBE2S, HECTD2, RPL34, MAPKAPK2, PTMS, ADAM12, RNH1, ACAP3, PLAC9, SERTAD4, RNF7, EDIL3, LHFPL6, YIPF3, PIN4, NFATC1, DDX3X, MAT2A, RPL27, THBS3, PPFIBP1, KIFC3, PSMA7, GDF10, DIAPH1, CUX1, SPAG9, PPP1R3C, FOXC1, SMAD3, VIM, OLFML2B, SPTBN1, ZNF638, CKS2, RAB10, EIF4A3, PSME1, P3H1, CHCHD1, NPTN, KCNN4, CCND1, IBSP, CISD1, UQCR10, CSDE1, PGM1, PABPC1, LRRC59, PTMA, CD74, TPM1, PPIB, ARPC1B, SAR1A, RNF130, MAP1B, ATP5MC1, NFIC, ACTB, ARCN1, CSGALNACT2, CAST, C11orf24, HDAC5, ASS1, BNIP3L, MYO1D, AGT, ALDH3A2, TMBIM1, NTRK2, RAPH1, COL11A1, CD320, TMEM205, GPX3, EIF1B, SPPL2A, NR4A1, LRP12, VPS51, ANAPC16, COL15A1, MELTF, GLIPR2, GLT8D1, FZD8, RPL7A, RPS27L, ADAMTS5, RHOBTB3, SERPINA1, HLA-C, FYN, KLF4, LGALS3BP, PLAAT3, MXD4, ADI1, EPRS1, DVL1, LGALS12, FBXO21, ANKRD35, TRAPPC11, GTF2B, EPS8L2, PCED1A, TRAM1, ING1, SON, FKBP9, PREX2, RPL38, PDLIM2, ZCCHC24, MEDAG, ROCK2, RPS19, IER2, ECRG4, SREBF1, FHL1, SNRPD2, NOP56, EIF4B, HLF, HSBP1, FOXO3, UPK1A, KGD4, UBE2Q2, PSMB2, NCOR2, CMYA5, DNAJC15, DPM3, PRKCA, SKP1, SUSD2, NTAN1, U2SURP, EAPP, PHTF2, ABCA5, MT-CO1, LTBP2, C1orf21, CPAMD8, DPP7, VSIR, CDV3, TMEM147, JMJD6, COXFA4, TREM1, AEBP1, NDUFB1, EMP3, TOMM7, TMOD1, HMGN3, SCRG1, DNAJB4, ANGPTL7, RAB6A, MUC1, GSTM3, FLNA, ZFP36L2, JAK1, ST13, RPL6, GALNT1, NABP1, SLC43A3, PLP2, PHB2, CLSTN1, MAP7D3, ZNF385D, EIF2S2, PRKCZ, BRI3, EIF5A, RPN2, ROMO1, TMEM14C, GFPT2, VWA1, NDN, COPS9, DRAP1, SELENOM, PRDX5, RBMX, CD63, SESTD1, WNT11, HIF1A, CSF1, SWAP70, FAM20C, TIMM13, TNFSF12, CD276, RERG, ANAPC11, GRN, DPT, SUMF2, FAXDC2, B4GALT1, EHBP1L1, XRCC6, CALD1, PDIA3, ENG, SEMA3D, STAT2, RYBP, CAPN1, CLCN7, ATP5MC3, ECHDC2, RPS9, C11orf96, NXF1, BCL3, UACA, LTB4R, RBM39, SEC31A, MT1F, GINM1, ARHGDIA, S100A13, CREB3L2, NDUFAF8, NBDY, GBE1, STK38L, RPL21, SMIM7, SCARA3, GNB1, ARPC2, ZNF703, THRA, MPDZ, CRISPLD1, RPL36, FN1, S100A12, DNAJB6, SERPING1, RPL29, FOSL2, PROS1, PDPN, TRIP11, ITGB1, SBSPON, FAAP20, MRPL43, TMEM230, ANXA4, MT-ND5, MT-ATP8, SIRT1, HMCN1, PTPRD, SKI, MRPL11, NENF, TNC, MAN1A1, FAM53C, ASAH1, FXYD6, DTD1, CAP1, LGMN, NRP2, CSNK2B, PRKCSH, HSPB2, IFI16, CDK5RAP3, FRMD6, BTF3, RBM6, RBBP6, COA5, ISLR, COX5B, SIVA1, KIF5B, CLEC18A, ARHGAP1, ATP5IF1, NACA2, BOD1L1, FIBIN, SNRPD3, DST, UBE2K, BANF1, ATF4, FOXP1, TUBB6, ARIH1, MIA, PRSS23, ANXA6, GNG12, SH3GLB2, GAA, ANPEP, MYLK, CLU, RETREG1, PRRC1, TUBA1B, TSC22D3, VCL, ANTXR1, RHOC, SNRPB, RHOA, SOD3, GNB2, RPL4, SRSF2, TPCN1, S100A4, WTAP, MRPL51, SAV1, SHMT2, DSTN, SH3BP5, PTH1R, MT-ND1, ADAM33, AOX1, CELF2, LIMCH1, MAP3K8, VGLL4, KLF6, CARHSP1, OSER1, SELENOK, FNDC3B, TIMP1, CD34, IVNS1ABP, NR3C1, FXYD5, PTP4A2, LAPTM4B, DCHS1, SH3BGRL3, RAD23B, PRRC2C, RPL18A, NNMT, TMEM43, CHPF2, PALMD, CALR, TOB1, VTI1B, CDK2AP1, POLR2I, FAM89B, TCP1, TXN, PRDX4, DUSP23, SRM, INF2, KMT2A, TMED9, ZNF503, PA2G4, ELL2, SULF1, PLXDC2, TAF10, SPON2, SET, IFI27, SMARCD2, PICALM, TNRC6B, ZBTB21, MRPL34, RPS15A, XG, ESYT2, PGLS, SLC39A14, FKBP2, B2M, TRA2B, HSPD1, BASP1, KIF22, SPP1, LAMC1, CBX7, GTF2I, CDC42SE1, COMP, AMOTL1, CIAO2B, HSD3B7, RPL3, LOX, PLTP, SMIM19, CDH13, CCDC88A, SLC22A17, FKBP7, CCDC80, PHF14, CNIH4, ENPP1, ATP5MF, PLPP3, SASH1, NEDD8, LGALS1, TUBA1A, VAPA, CSRNP1, GDI2, SSBP1, PIGT, MMP3, ITPR3, STK24, SFRP2, RARRES1, BIRC2, ACADVL, ANK2, DMAC1, EID1, PAIP2, TECR, MGMT, IQGAP1, COX14, CHD3, CYP4B1, VPS13A, ANKH, COX4I1, MAVS, PKN1, FRZB, SELENBP1, MT1X, POLR2L, ALDOC, NID1, ATP6V1G1, RPS7, SNRPF, SPOCK1, SYNCRIP, COL9A2, TSPO2, NR4A2, FBLN1, AP2S1, MAP1LC3A, RNMT, BCLAF1, SGK1, COG6, GLRX, MYCBP2, CMKLR1, IGFBP5, LRRC75A, RPS20, ACTR3, ARRDC3, CCN4, PTGIS, LAMTOR2, VAMP5, UBE2D3, PCOLCE2, SLC16A3, MAP1LC3B2, TMA7, LRP11, COX6B1, GOLGA4, FNIP2, SPINT2, RBM25, DNAJC19, COL8A2, DLC1, SLC39A13, UBB, DNM1, PFKP, DARS1, F5, SERF2, ITGB5, GNG11, TLE5, GADD45A, SRPRA, PINK1, GNAS, ITGA10, CALM1, FBXW5, ACTG1, MPST, SELENOF, WNK1, ADAMTS2, NOVA1, CCN2, TNFRSF1A, TSPAN31, LOXL2, SAP18, IL6ST, PNRC2, HSPB8, RPL31, ZFAND5, RCN1, MT1A, CNBP, YBX3, ALDH18A1, MYL6, RPL10A, DDOST, TMEM176A, CCT4, RSU1, TMEM123, CHID1, UQCC2, TTC31, ADRB2, DNAJB12, SEC62, PPP1R18, RPL23A, SHC4, HEBP1, UQCRB, HAX1, GPAA1, SLC1A4, FBLN2, SESN3, IKBIP, RPS18, UCP2, HSPE1, ADAMTS18, ABHD2, PSMB5, CALM3, TERF2IP, INSIG1, HBP1, PPIA, CDH11, PSMB3, RAB31, SND1, ABLIM1, BGN, INPPL1, HHIPL1, MEF2C, ID2, CD55, ID3, FMOD, TGFBR1, SNED1, PRELID1, IDS, SMPD1, TUBB4B, LTBP3, FKBP5, LTBP4, SGCD, BMP1, NONO, LAG3, UBXN1, NOL3, DDX17, RAB1A, UQCRH, BZW1, FSTL1, B4GALNT3, SCAND1, RAN, CALCOCO1, VIT, GADD45G, SDCBP2, NDUFB7, VPS28, DDR2, PSMB9, CIRBP, MCRIP1, DYNLT3, AHNAK2, OSMR, REEP5, PTGFRN, PDLIM4, SETX, NDUFA11, DBN1, MYOC, MYO1B, SAA1, AR, PTGES3, NMB, PHF11, NDUFS5, TSPAN2, PIEZO1, UFM1, PLIN2, GADD45GIP1, C17orf75, SQSTM1, OCIAD2, CAV1, ANKRD11, RPN1, DUSP1, ITIH5, TM4SF1, MYLIP, SACS, C1orf122, PRUNE2, ATP6AP2, HINT1, LAPTM4A, CHPF, IL1R1, IFI27L2, BUD31, LUC7L2, BLOC1S1, TWIST1, CCT6A, CUTA, NFATC2, TLE4, TMED3, ABR, SRPX2, RPS13, BOC, CARD19, THBS4, WDR83OS, ARF5, TSC22D1, PLIN3, TNNT3, VCAN, EIF4G2, TUBA1C, RNF19B, FUNDC2, RPS16, ILF3, GBA1, HNRNPR, ERGIC3, NDUFB2, PCBD1, DNPH1, ANGPTL4, SLC9D1, ATP2B4, CAPN2, S100A10, ZC3HAV1, UROD, COPRS, MATN2, CZIB, ATP6AP1, VKORC1, ABCA1, ABL1, IER5L, HEBP2, FAU, FGFRL1, TIMP3, PABPN1, ANKRD10, CTSA, SYNE3, CAPG, CYCS, CHCHD5, SSBP4, VDAC1, ATRAID, EIF4EBP2, PHF10, ARHGDIB, ANXA2, SRPX, SCARB2, UGGT2, CAMLG, ADCY3, NDUFV2, ATP6V0D1, ANP32B, SSR1, SYNE1, SNCG, COL3A1, RPL15, SPARCL1, EIF3A, YIF1A, SSR3, COL11A2, BEX3, CLIC1, FGF7, NOTCH3, ITPR2, CPQ, RPS26, ENPP2, TSPAN12, MAGOH, LRP10, SMC5, ARL6IP1, SLC39A6, LDHB, S100A1, LAMTOR4, MGST1, CYSTM1, SUN2, IL32, ITPRIPL2, TSPYL2, ELN, DNAJC8, HNRNPA2B1, EVA1B, ENO2, PAPSS2, CMIP, NCOA7, UGP2, GSN, NRP1, PHC2, CBX6, RPL13, PURA, FUS, PDIA4, FOS, GAPDH, ANG, STK26, A4GALT, HLA-E, BAG3, PPP1R14C, EMC10, GSTK1, NR2F2, NEBL, HES4, BMPR2, KRT10, C19orf53, RAI14, ARF4, SPCS1, TRIM22, SLC25A6, SDCBP, PTPRA, JAM3, SMIM14, CFB, NUCKS1, HAS1, SPTY2D1, CD9, ALKBH5, FUCA2, TUBB, BAZ1B, GGT5, PSMB6, MORF4L2, CCNI, PACSIN2, RSRC2, SFT2D2, BIN1, DSE, EGFR, STAT3, COX5A, RAB11FIP5, GLMP, COX7A1, DPYSL3, ITGA11, GALNT11, BNIP3, NDUFS7, PSMB1, CHMP2A, ADAMTS6, DNAJA4, FTL, MAGED1, CAMSAP2, CMTM3, H3-3B, BBX, DDT, HYI, SLC6A6, CTBS, XYLT1, RPS27A, LOXL1, POGZ, HNRNPU, SRP14, EPB41L2, FSCN1, MMP14, ADAMTS12, SLC35F6, SLIRP, COQ10B, ARL1, HNRNPM, MXI1, SPECC1, HNRNPH3, PGK1, HHAT, ERLEC1, FRY, CMBL, GPBP1, DIXDC1, NFIA, TPI1, STEAP1, TNXB, PFN1, RASD1, ITGA5, MT-ND4L, ANK3, IGFBP4, SH3BGRL, EZR, SAMD4A, CLIC4, C12orf57, RPS4X, ATP5PD, TP53I13, VEGFA, SDF4, SNX6, MRC2, APOE, LMF2, RPL41, LAMA4, MYH9, CLK1, C12orf75, ALPL, TMEM59L, RTL8C, COL5A2, COMMD6, PHB1, SRSF7, DDX51, TNFAIP6, IPO7, MFAP2, LAMP1, HAS2, PLXDC1, CTSD, WNT5B, CTNNA1, LGALS13, CENPX, ADM, TEX264, EIF4H, YBX1, DCLK1, GOLM1, SLC44A2, PTGER4, GLUL, SF3B6, ADGRG2, ZNF385A, SYNPO2, NME3, NDUFV1, FKBP1A, ARGLU1, DDX21, TGFB1, CKS1B, CREB5, ATP5MK, LAMP2, SUB1, SCIN, ACTR2, SRI, LRRN4CL, HLA-B, NRN1, DPYSL2, KCNK1, MRPL41, HMGN1, PIK3R1, ZBTB20, FGF22, COL12A1, FAM120A, TRPS1, RPL39, SPSB3, BRD4, NT5E, TWSG1, CITED2, LTBP1, MIEN1, OLR1, RNF103, TMSB4X, GALNT18, FXYD1, EIF1, NFKBIZ, MT1E, SEC61B, KCTD12, KLF9, RNF213, ZC3H12A, HAPLN1, SLC25A51, TGM2, XBP1, LMBRD1, TAPBP, HSP90AB1, SCP2, CTSZ, ACTN1, KTN1, FIS1, EBPL, TMEM141, RUNX1T1, SERBP1, PBRM1, SERPINA12, S100A6, CD70, BICC1, IBTK, SELENOW, EEF1B2, ZBTB16, DDX5, CYTH3, PSMD8, CFL1, SMTN, TYMP, MTMR2, CMC1, PKD1, TSHZ2, PLLP, RPL10, EDF1, EIF3E, DLX5, GOLGA2, PRCP, ATP5MG, FZD1, COLEC12, TMEM119, MEGF6, FBLN5, SELENOH, SERPINA11, GADD45B, RPS11, PRELP, CBX5, DDAH2, SREBF2, DHRS7, C14orf132, MT1G, C1orf56, TRIM28, GDF11, SOCS3, SEC13, GNAI2, MMP23B, FARP1, LIMS2, MRPS21, TGFBI, NTMT1, TMF1, RPL5, ARL6IP5, JDP2, CILP, CBR1, SERPINB1, DCXR, CCNB1IP1, ATP5F1D, CTDNEP1, CA5B, COPS2, ACLY, SORBS2, SGMS2, NTN1, NXT1, KLF2, MEPCE, ENO1, CRYAB, CDKN1A, NDUFS4, SLC44A1, H4C3, PXDN, VMP1, SGCA, AZIN1, TMEM47, EIF3H, RPL9, FGF21, UNC5B, FAM177A1, PLEKHM2, NECTIN4, MT-CO3, ALDH6A1, COL18A1, KIF1C, ATP5PO, SLC16A10, CNPY2, AMD1, ARHGEF40, GRINA, TNS2, SKIC3, NUFIP2, RPL18, RGS10, RFLNB, PLEKHA4, JAG1, RPL36A, SNRNP70, GABARAPL1, SLC26A2, C5orf15, PCF11, TCEAL2, EEF1D, ANGPTL5, ANKRD37, WWP2, COL2A1, SNX9, LITAF, SF3B1, TNFRSF12A, ATP5MC2, TOMM20, MSRB2, AKT3, CADM1, MGP, ANTXR2, MED15, MYL12B, XPOT, PPIC, MCL1, DLGAP4, TMED10, SF3B5, HADHB, ROCK1, NAMPT, ARPC5, LAMB2, APP, TMEM258, HMOX1, PKN3, IFITM10, MRPL36, SMARCA2, COMMD1, UBC, PRDX6, NTN4, IGFBP6, MYL6B, MT1M, TRIP10, ABCC9, GANAB, CHI3L2, SOX5, PHOSPHO1, CNIH1, RPL30, COX7A2, ARL2, CTSF, PHLDB1, KPNB1, HSP90AA1, SERPINH1, CCND2, F13A1, SFRP1, PDGFRB, TPT1, CYGB, PPL, S100A11, PFKL, CHMP3, RPS6, PREB, IRF1, SARAF, PDK4, CD248, TNFRSF10D, FAM50A, CCDC3, MAGED2, ADCY7, PABPC4, CNOT8, EBF1, NT5C, ALKBH7, HSPA2, PPDPF, CTNNB1, LRPAP1, BLOC1S2, HIVEP2, CTSV, COXFA4L2, PPP1R14B, CLPTM1L, WDR74, MAGT1, CEBPB, P4HA1, RBX1, RAP1B, OST4, PMP22, ZYX, ICAM1, POLR2J, GALNT16, MAP3K2, ALDH9A1, STEAP2, TSPAN3, PSMG2, INHBA, ERF, SNAI2, SMOC2, LAMA2, PLXNB2, CTHRC1, TPP1, H2AX, USP53, TGFB3, MORF4L1, CANX, IER3, RTL8A, GPI, KDM6B, MT2A, MPZL1, ADD3, COX6C, COX6A1, MRPL18, RERE, H2AZ1, CEBPD, BSG, NKTR, SOD1, JMJD1C, CADM3, FBN1, CEP126, TFG, TUBB1, ZFAND2A, TTC9, TNFRSF14, USP22, DDIT4, EFEMP1, NDUFB6, NPC2, ADSS2, SH3PXD2B, MT-ND3, AGTRAP, RNF145, FAM180A, RBMS1, ACAN, RABAC1, GLI3, SRSF9, HERPUD1, POLR2H, TPM4, COL16A1, COL6A3, PPIG, PALM, PLD3, MYO6, TUBB2A, PSMD1, NME1, PDGFRA, PSMA4, PDLIM7, TIMM10, RPS25, TNFAIP2, MAMDC2, FGF18, MSI2, EMP2, GNL1, DNAJC3, LSM7, RPL13A, DUSP12, TRPV4, MRPL40, YPEL3, PCBP1, DDIT3, NDUFC1, SBNO2, RWDD1, HEG1, HSPA1A, SPTSSA, SELENOP, SAMD11, GBP2, SLC7A2, AP3S1, RTN4, NDUFAF3, SNRPD1, PUM1, GABARAPL2, POLR2A, ERGIC1, MDH2, MRPL33, PPA1, SMOC1, ITM2B, CREBRF, RPS19BP1, PLXNA3, PDGFRL, TMEM179B, PSIP1, GPC6, MXRA7, SSPN, COPB2, NPDC1, TRAPPC12, CYB5R3, ECE1, RSRP1, WBP2, MT-ND2, EIF2S3, AURKAIP1, ATP1A1, KCNK15, MAFB, HTRA1, SLC39A8, CDKN1C, TAX1BP3, HSPA13, MED13L, PCMTD1, RPL8, IL13RA1, TOR1AIP1, CLTC, TIMP2, ANXA7, FAM3C, CPXM2, GOLGA3, EGR1, DUT, SLC25A37, CNN3, ATP5F1E, DYNLRB1, C1QTNF4, PTPRG, BPTF, ERC2, CRIP2, LVRN, HSPH1, TGFBR3, SELENON, PBXIP1, CAVIN1, GAS2L1, SEMA3E, CD68, MFAP4, DKK3, JUNB, PODN, SERPINA5, TBCA, COL14A1, HM13, CFH, EEF1A1, LSM3, TBC1D2B, PPP1R15A, HEXB, GPX8, RECQL, LAGE3, TSPO, SERP1, HIC1, H3-3A, PSMA2, MAFK, WWTR1, MFGE8, IP6K2, SERTAD2, CXXC5, GAS6, CHST6, TMEM208, RPL27A, LSP1, C3, DYNC1H1, IGBP1, SNORC, ITGB8, MRPL17, EVL, TPM2, SLC7A8, ITGA1, PSMD14, ACKR3, FOSB, CILP2, CKAP4, PLCD3, MEF2D, NOX4, CRTAP, EFEMP2, GYPC, YWHAZ, RPL12, NPM1, COA3, GPX4
